Paper: PMC11240841
Gene lists read by software from the paper's tables and supplementary files (Rummagene). Names were converted to human gene symbols, whatever the organism studied; row order is not kept.

Column: nihms-2005242.nxml--Primary_antibodies_and_dilutions
Genes (10): GFAP, GAPDH, IPO7, MAP2, FMR1, TXN, HSP90AB1, KPNB1, HSPA1A, DYNC1H1

Column: nihms-2005242.nxml--Proteins_included_on_human_cellular_stress_array
Genes (7): BCL2, DKK4, MT-CO2, FABP1, CA9, ADAMTS1, CITED2

Column: nihms-2005242.nxml--Unnamed_2
Genes (5): SIRT2, PON3, SOD2, PON1, PON2
